Paper: PMC6857048
Gene lists read by software from the paper's tables and supplementary files (Rummagene). Names were converted to human gene symbols, whatever the organism studied; row order is not kept.

Column: thnov09p8409s3.xlsx-Supplementary_table_7-Unnamed_1
Caption: Supplementary table 7  Click here for additional data file
Genes (185): KLF3, MAP3K1, AK2, TLE4, ZNRF3, RSBN1, RDX, ABRAXAS2, PHF6, PKN2, TXNIP, PFN2, IRF2, ZFYVE26, SLC16A9, SNX21, RBL1, ABCA1, NR4A2, CD44, ZNFX1, TRPS1, MKNK2, YWHAZ, UBE2W, YOD1, KIAA1549, GALNT3, ADAM9, DPP8, UBE2J1, TNKS2, APP, TIAM1, MTMR3, RNF38, TGFBR2, ALKBH5, MPC1, MAP3K14, SYDE1, TNFAIP1, SENP1, MYCN, MTF1, RABEP1, ZKSCAN1, CC2D1A, PALS1, REEP3, JOSD1, ARHGEF7, YPEL2, USP42, DCUN1D1, RPS6KA3, RAPGEFL1, ECT2, LUC7L2, TFAP4, ZRANB1, RNF6, NFIB, PLAG1, IRF2BP2, ULK1, PPP6C, ELAVL2, CRIM1, CCND2, E2F7, NR2F2, KIF3B, TUSC2, LATS2, NFYA, HIPK3, MIER3, USP53, LYPD6, LHX6, SSX2IP, TLCD3A, DMTF1, MLLT6, UBE2Q2, MED12L, INTS6, PLAGL2, WDR37, RB1CC1, WEE1, USP46, PPP3R1, LAMA3, ITGB8, CAMTA1, DNAJA2, NHSL3, E2F5, RSBN1L, HIF1AN, MBNL2, ARHGEF3, SDC1, VLDLR, ZFP91, ZBTB41, PIP4K2A, MKRN1, RECK, GPR137C, YTHDF3, SNRK, MFAP3L, PAPOLA, CCND1, ASF1B, BAMBI, ZBTB11, NTN4, PRRG1, DERL2, CRK, EDNRB, BICRAL, JPT1, RAB11FIP1, FNDC3A, NR2C2, UBE2R2, MINK1, EMSY, MNT, SUCO, ARHGEF18, ANKRD52, ZNF2, KMT2C, CHAF1A, ZNF148, CXCL8, ARHGEF17, NR4A3, RRAGD, MBD2, FBXO11, SS18L1, TARDBP, PTPN21, PLEKHA3, TP53INP1, MCL1, SLAIN2, RAB11A, AEBP2, ZC3H12C, MYLK, MMP24, ARID4A, ZBTB7A, PBX3, FEM1C, RGMA, TMUB2, JAZF1, TRIP11, FOXJ2, NEO1, ANAPC16, GATAD2B, ANKRD13C, DUSP2, SPOP, OXR1, RHOC, RAD23B, RELL1, BRMS1L, CDCA7, ORMDL3, JRKL, PRRX1, TIPARP, RUNX1
